Gene lists read by software from the paper's tables and supplementary files (Rummagene). Names were converted to human gene symbols, whatever the organism studied; row order is not kept.

Genes (6): AQP7, CGN, ELF3, TLR1, TLR5, TP63
Column: cancers-14-02584.nxml--Gene_Name
Caption: upregulation of tight junction proteins CGN and ZO-3 were observed compared to the control (**Table 1**)  List of gene probes up- or downregulated in A253 cells transfected with siRNA-p63 in the presence of EW-7197 and SP600125TP63CGNTJP3 (ZO-3)OLFL3CY1A1AQP7TLR1TLR5ELF3

Paper: PMC9179926
